Paper: PMC11116388
Gene lists read by software from the paper's tables and supplementary files (Rummagene). Names were converted to human gene symbols, whatever the organism studied; row order is not kept.

Column: 41598_2024_62681_MOESM6_ESM.xls-WGCNA_module_signed_KME-Details_of_the_RBPs_in_the_WGCNA_analysis
Genes (489): PIN4, ZCCHC14, P2RX7, LIN7C, PABPC4L, ABCE1, DDX47, BOP1, ROR2, SAP30BP, HMGN5, OAS1, PRPF18, PRPF6, UPF3A, PWP2, MTG1, DLD, EPPK1, YWHAE, SUB1, PPARGC1A, RRS1, DCP1A, IFIH1, PTBP2, EXOSC4, GCFC2, LGALS1, MTCL1, ACO1, DAZAP1, TFRC, RPS25, HNRNPDL, THUMPD2, MMAA, RPL38, POLR1E, NUFIP2, RPP38, FBLL1, FDPS, RBM28, IPO4, SORBS2, SRSF12, FBN1, SNRPA1, TNRC6C, MAPT, CPEB4, DCPS, ZNF768, C1QBP, BST2, TNRC6B, TRMT10B, NOP2, APOBEC3C, VIM, RBM47, FAM50A, CTU1, XPO1, XPOT, DSP, ZCCHC3, SWT1, RNMT, MRPS33, PDIA2, HLA-A, RBM6, NDRG2, TSEN15, KHDRBS3, APOBEC3F, CSTF3, RPL39L, HLTF, QTRT1, CDV3, HOOK1, TES, WRAP53, RRP12, TGS1, RRBP1, CAPRIN1, EIF4E3, SAMSN1, SMAD7, RNASEK, STXBP1, IFIT3, RBM41, ZC3H7B, CGN, HABP4, OASL, DCP1B, TERT, RBMS2, SNTB1, CFAP20, MAPRE1, RPP25L, UBQLN1, SMAD2, NOSIP, RBM43, WDR4, ZC3H12D, NOL12, DCP2, ZNF239, ATP1A1, LARP6, RBPMS2, EZR, RNASET2, MYEF2, PPARGC1B, SPTBN1, SLC25A11, SSBP1, CHLSN, PUS7L, MRPL54, DARS2, RBPMS, MIF4GD, LUC7L, PUM3, ALDH7A1, FMR1, SRRM3, NCBP2, NSUN7, NQO1, SAMHD1, GTPBP4, RBMS1, RNASEL, CACYBP, SMG6, FNDC3B, DRC9, HMGB2, CXXC5, SNRPB2, ZNF622, APOBEC3H, CPEB3, NOL9, ADD3, EIF4A1, FAU, AKAP1, ALYREF, NOL6, NANOS1, GPR161, YBX2, POLRMT, ZGPAT, FADS2, STRBP, DDX60L, ZC3H8, SPTBN5, LSG1, ZCCHC2, AFF2, TEFM, TRMT10A, PMS1, NAA38, MRPS31, NDRG1, GAR1, ZCCHC24, PIWIL4, BRCA1, BRIX1, TRMT1L, NDRG4, PDLIM5, NOVA1, INTS9, PC, ADARB1, AZGP1, NSRP1, USP42, CDK5RAP1, SAMD4A, ZRSR2, PRRC2C, PEG10, SLC16A3, TDRD9, TPX2, AUH, TST, RRP1B, NYNRIN, ZC3H12C, IFI16, IDH1, AGO4, FLNA, FAM120C, REPIN1, CPNE3, TMSB4X, S100A9, ADAT2, CARS2, SHQ1, LARP4B, PRPF8, OAS2, IFIT1, CNOT6L, CRYAB, RACK1, RPF2, SYNE1, ALDOC, MRPL15, BZW2, F11R, IGF2BP3, SNRPB, CCDC137, ZC3H12A, NOP56, POLR2A, NSUN6, DHX57, AFF1, NOA1, SUZ12, PAICS, MBNL2, HINT3, TRDMT1, MRPS14, TSEN2, CDC42EP4, PPIL3, SRP72, APOBEC3B, GPATCH4, PTPN12, FYTTD1, ESRP1, ATXN1, ZNF385A, METTL14, EPB41, RPL26, RPS12, FN1, TCEA1, SYNCRIP, MBNL3, CSTB, THOC3, EXOSC3, EXOG, ZCCHC7, LRP1, GNE, IDH2, TRMT6, SMAD6, SRPRB, MEX3A, NSUN2, DBI, AQR, RBMS3, YTHDC2, EIF2S3, NSUN5, PUSL1, DDX51, LIMA1, TXNL4A, NUDT16, HEXIM2, MECP2, TECR, NPM1, QRSL1, PINX1, RPP25, CTIF, MYH14, RNASEH2C, HENMT1, PLD6, ARPC1B, KIN, PCDH20, FRG1, RANBP6, EIF2AK1, HIBADH, KRT18, TNS1, BUD13, DHX34, TRIM25, DEK, DZIP1, EIF3B, HERC5, ASS1, SRA1, EEFSEC, DHCR7, PTRHD1, API5, NAA15, ENOX1, DDX59, EIF4A2, UNK, DCN, TSEN54, CAT, BASP1, DST, ACAA2, RPL7A, ZMAT3, RBM24, ESRP2, RPS6, CWF19L2, GDI2, HMGB3, SRP68, RPL35A, MSI2, RBFOX2, URB1, DUS3L, HNRNPD, RC3H2, POLR2J3, SMAD1, C2orf15, PTBP3, RPS2, EIF5A2, FIP1L1, PUS1, EXOSC9, NDUFS6, DMGDH, TSNAX, RPS27L, HSPB1, MRPS30, RAVER2, RC3H1, BICC1, SMAD9, DNM1, MYO5A, MRPL21, NOC3L, DDX60, FDXACB1, BCDIN3D, ANK3, PIWIL2, FBRSL1, SRFBP1, IBA57, IMP4, CORO1A, SUCO, TWF2, RNASE4, EIF4B, DCLRE1C, RBM19, MRPS7, MDH2, RBM17, PFN1, SNRPN, RSL24D1, EIF3M, FASN, PDCD11, MRPL3, GRSF1, FASTKD5, NCBP3, MRPS26, ADAT3, MAP1B, PSIP1, C1orf35, SMAD4, DDX6, FXR2, KCTD12, RBM7, U2AF1, EEF1E1, EBP, CELF2, UPF2, MRPL1, MAP2, KMT2C, TLN1, MRPL36, MAP4, MEX3B, IFIT2, OTUD4, SRSF8, ANGEL1, ADARB2, DHX40, ISG20, RPS20, LGALS3, MRPS9, CPEB2, TDRKH, DIMT1, ZNF579, LTA4H, PGRMC1, YTHDF3, DNMT3B, SIDT2, CTNNA1, LARP1B, PCBP4, DUSP9, HELZ2, EIF3L, CHD3, RPGR, SRP19, MRM3, LRRFIP2, WDR43, PELP1, REXO2, PIH1D2, ERAL1, MYO18A, DHX58, DLAT, CD44, PAFAH1B3, SYNE2, DROSHA, NOC4L, FASTKD3, TRMT44, INTS12, ARHGEF28, PCSK9, MEX3D, PAIP2B, ALKBH8, RBM5, EEF1A2, RPL9, SKIC2, PCBP3, EEF2K, MRPL38, POU5F1, APOBEC3G, TDRD5
